Paper: PMC8503647
Gene lists read by software from the paper's tables and supplementary files (Rummagene). Names were converted to human gene symbols, whatever the organism studied; row order is not kept.

Column: Table_1.xlsx-SNV_indels-gene
Caption: Summary whole exome sequencing findings from the thoracic vertebra biopsy specimen and the seminal vesicle specimen. Variants were identified including single nucleotide variants(SNV), small insertion-deletions, and copy number alterations. The cancer cell fractions(CCF) and clusters of each mutations are also indicated  Click here for additional data file
Genes (75): IGFN1 OLFM2 RGSL1 ALDH1L2 KMT5A SDHC PEAK1 RUNX1T1 CGREF1 SHANK3 CUX2 PPIL6 WNK1 NABP2 CARD10 PAPPA SCN4B PELP1 TRPC4AP FNDC9 BCKDK MTR KIF3B PIK3C2A FAM43A MRPL50 NOD2 MYC KLK9 MAP4K1 BRSK1 USP40 UTRN CIMIP2B ZFYVE1 CDC7 MAP3K6 PRKD1 RIN2 DGKZ SALL3 DSTN CLDN11 GPC2 CTBP2 TP53 SFSWAP LIAT1 CACNA1E MAN2A2 KDM6B TGM2 CAPN12 FSTL1 CDC27 PER3 MED13 PATZ1 EP400 WDR20 KRT75 RP1L1 RILPL1 SETD1B RB1 TBKBP1 CDHR5 FAM8A1 FRAS1 CD34 SAFB KCTD8 EGR4 ZP2 ZMIZ2
